Paper: PMC12203465
Gene lists read by software from the paper's tables and supplementary files (Rummagene). Names were converted to human gene symbols, whatever the organism studied; row order is not kept.

Column: am5c05422_si_001.pdf-21-S14
Genes (7): RPS15, RPS16, RPS17, RPS18, RPS19, RPS20, RPS21
